Paper: PMC4307977
Source: Rummagene, which extracts columns of genes from supplementary tables. Genes are given as human symbols even where the study used another organism, and not in the table's order.

Column: 13643_2014_316_MOESM1_ESM.docx-0-Search_Terms
Caption: revise (as needed), and implement search strategies designed to identify relevant evidence (Additional file **1**)  Additional file 1: Peer-reviewed search strategy. Initial search strategy developed by medical research librarian. (DOCX 36 KB)
Genes (19): FAU, HTR1E, PSMD1, RPS13, RPS15, RPS16, RPS17, RPS18, RPS19, RPS20, RPS21, RPS23, RPS24, RPS25, RPS26, RPS27, RPS28, RPS29, RPS5
